Source: Rummagene, which extracts columns of genes from supplementary tables. Genes are given as human symbols even where the study used another organism, and not in the table's order.

Genes (72): ACAT1 ACTN4 ACVR2A ADCYAP1 ADSS1 AKT1 ANGPT4 AQP9 ARHGAP9 ATG3 BMP4 CCL19 CCL22 CENPK CLTA CRHR1 DCTN3 DKKL1 DPYSL2 DTX2 ENDOG EP300 FOSL1 GDA GFAP GJA1 GPR173 GRK2 HIVEP3 HLA-DPA1 ICAM2 IFNA8 IL17RC IL7 ITGA8 JUN LAMP1 LHCGR LY96 LYRM1 MTFMT MYC MYO18A NDRG3 NDUFB4 NME1-NME2 NOLC1 NOS2 NUP93 PCF11 PEX11B PEX2 PITPNC1 PLCB3 PPEF1 PROCR SH3BP2 SH3TC1 SHANK2 SLITRK2 SNX5 SP7 TBC1D13 TLR7 TMEM221 TMUB1 TRAK2 TRIM41 TXNDC12 UBE2D3 VEGFC VMP1
Column: EMS117977-supplement-Supplementary_Data2.xlsx-6235_preselected_GeneSets-Unnamed_727
Caption: run the final BubbleMap analysis, we used a total of 24 selected gene sets (**Supplementary Data 2**)

Genes (72): ABCC9 ADCY8 ANXA11 APOBEC1 ARHGAP1 BACH1 BMP3 C17orf58 CACNA1C CCL2 CCL25 CEP164 CNIH1 COQ8B CYP11B2 DCTN2 DECR1 DENND6B DHRS9 DNAJC2 DRD2 ERGIC3 FCGBP FCGRT FGF8 FOXN3 GAP43 GDAP1 GRIA2 GRIK5 IL12B IL13 IL17RC IL20RB ITGB7 JAKMIP3 LETM2 LIAS LPAR3 MAPKAPK3 MRPL39 NDRG4 NDUFS1 P2RX2 PAK5 PDCD6IP PGM3 PGM5 PPFIBP2 PPM1J PSMC6 PTPN6 PXDN RAB3IL1 RDH10 RETREG1 RP2 SALL1 SEC61A1 SMARCA1 SPCS2 SYNGR2 TAOK3 TMEM229B TNF VAT1 VEGFC VIM VWC2 YWHAB ZNF827 ZWILCH
Column: EMS117977-supplement-Supplementary_Data2.xlsx-6235_preselected_GeneSets-Unnamed_728
Caption: run the final BubbleMap analysis, we used a total of 24 selected gene sets (**Supplementary Data 2**)

Genes (70): AKAP13 ALG8 ARRB2 BNIP3L C9 CAVIN2 CCL20 CD300E CDK14 CDK15 CFAP65 CHST13 CNGB1 CREB3L2 CXCL6 CYB5R3 CYBA CYP27B1 DIAPH1 DNAI1 DRG1 EBF3 ENTREP3 FAAP24 FAM120A FGA GMPR2 IFNA21 IFNB1 IL31RA INPP5K KCNJ8 KCNK2 LDAF1 MIP MRPS18C NAA38 NARS2 NDUFA5 NFX1 NICOL1 NPDC1 NR4A1 PIGC PKM PPM1J PPP4R3A PSEN1 PTPRT QRICH1 RAB13 RASL11A S100A8 SKAP2 SLC25A6 SLC50A1 SLC51B STAR STS TMEM243 TMEM45A TP53I11 TRAF3 TRAPPC13 TRPC4 UTP18 VDAC1 VPS53 VWC2L WDR44
Column: EMS117977-supplement-Supplementary_Data2.xlsx-6235_preselected_GeneSets-Unnamed_729
Caption: run the final BubbleMap analysis, we used a total of 24 selected gene sets (**Supplementary Data 2**)

Genes (68): AKR1A1 ALDH5A1 ANGPT4 AQP5 ASGR2 ATP13A4 BLZF1 BMP1 BMP2 CARD9 CARF CCL21 CCL25 CCL3L1 CELSR3 CEMIP2 CFAP298 CHCHD2 CREB3 CXCL11 DBP DYNLRB2 ENPP5 EXOC8 EXTL3 FGG GBP2 GJD3 GRIK3 GRIN2C KCNK12 LAMTOR2 LPIN1 LSM4 MAEL MAP3K20 MED4 MYCBP MYT1 NIPSNAP1 NUP37 PAK1 PPM1N PPP1R14C PRELID3B PSMA5 PSPH PTPRU RAB4A RLIM RNF139 RNF5 RPAIN RPS20 SFTPD SHC1 SLC9A1 SLCO5A1 SWAP70 TAF5 TMEM38B TPMT UAP1L1 VIL1 WASHC3 WFIKKN1 ZBTB1 ZDHHC3
Column: EMS117977-supplement-Supplementary_Data2.xlsx-6235_preselected_GeneSets-Unnamed_730
Caption: run the final BubbleMap analysis, we used a total of 24 selected gene sets (**Supplementary Data 2**)

Genes (68): AASS ABCB10 AKR1B1 ALDH3A2 AP1G2 AQP3 ATP5F1B BCL2 CBLN1 CCL22 CHMP2A CLPB CLTB CXCL10 CXCL5 DYNLT1 ENOPH1 FADS6 FAM110C GJA5 GLMN GRIK5 GRIN1 HIPK2 HRAS IL6 ITGB2 KAT2A LPCAT2 MBL2 MGLL MID1IP1 MLEC MSN NASP OPRM1 PAK3 PLCB2 PLSCR4 POLR3D PPM1E PPP1R14A PPP1R16A PTOV1 RAB3C RSAD2 RTN4 RUFY1 SAP30 SHISAL2A SLC25A31 SLC30A3 SLC39A6 SMAD9 SORCS2 SPART SYMPK TDRD5 TESC TNFRSF13B TOM1L1 TRPM7 TTC19 UBE2M WFIKKN2 YIPF7 ZNF385A ZRANB2
Column: EMS117977-supplement-Supplementary_Data2.xlsx-6235_preselected_GeneSets-Unnamed_731
Caption: run the final BubbleMap analysis, we used a total of 24 selected gene sets (**Supplementary Data 2**)

Genes (69): ABAT ACADVL AEN AGER AKT2 AP2A2 APBA2 AQP2 ARHGEF2 ARV1 ATP5F1A ATP5MGL AXIN2 BASP1 BCLAF3 CCAR2 CCL23 CD24 CRELD1 DCAF11 ECI2 EIF5 FCER1G FFAR2 GPR85 GRIA3 GSS H6PD HID1 HLA-DRB5 HTR3B IFNA13 ITGBL1 JUN MACROH2A2 MID2 MRPL57 MSRB2 MT1E NDUFAF3 OSBPL11 PLP1 PPP1R9A PRKAG1 PRMT5 PRR7 PSMB11 PTP4A1 RGS10 RIN2 RNF44 S100A9 SETD4 SLC35B1 SMG1 SORCS2 SPTY2D1 SYNGAP1 TBCCD1 TCP11 TM9SF1 TMEM163 TRPV4 TTC14 TUBA1C UBE2B VOPP1 WIF1 XCL1
Column: EMS117977-supplement-Supplementary_Data2.xlsx-6235_preselected_GeneSets-Unnamed_732
Caption: run the final BubbleMap analysis, we used a total of 24 selected gene sets (**Supplementary Data 2**)

Genes (68): ACE2 ADH5 AKT2 ARF1 ASB14 ATP6V1H BCAT2 CARHSP1 CAV1 CAVIN2 CCL24 CD3E CDO1 CES2 CLP1 CLVS2 CX3CL1 DCDC1 DHCR7 DUSP6 EGR1 FAM120C FAS FASTKD1 GALK1 GPD1 GPX3 H3C6 HAO1 HBP1 HOXA10 IFIT5 IL18BP KIAA0513 LDHB LRFN5 MERTK MPO MYH9 NOL4L NUP133 OR2L3 PDGFRB PLPP2 PRKCZ PRSS12 PSMC2 PTGES3 RAB10 RGCC RPS19 SLC17A9 SLC66A2 SLC7A8 SMAD5 SNRPA1 SOX10 SRD5A1 TBL2 TCF4 TMEM207 TMEM266 TRIM6 TRPV2 TUBA1B UCKL1 VSIG2 WNT1
Column: EMS117977-supplement-Supplementary_Data2.xlsx-6235_preselected_GeneSets-Unnamed_733
Caption: run the final BubbleMap analysis, we used a total of 24 selected gene sets (**Supplementary Data 2**)

Genes (68): ACTA1 ANG AOC3 ARHGAP30 BEND3 BOLA1 CALR CCL25 CD80 CELF6 CHRD CLDN4 CUL7 CXCL12 CXCL5 DPH6 EDN3 FEZ2 FOXJ1 FXN GOT2 GRIA1 GYG2 GYS2 H3C2 HDAC6 HOMER3 IL17RC IL6ST INPP5K IQGAP3 KLF4 MBNL1 MESD MRPL22 MYT1 NPTN NUDT19 OCLN ODAD3 OR13C2 PPP1R11 PRCD PRPF8 PSMC2 PSMD10 PTDSS1 PTH1R RAB2A RABL6 RGS22 S100A12 SOAT1 SOD2 SP4 TARDBP TDRD1 TIPE2 TMEM184A TMEM208 TMEM86A TPGS1 TREX2 UBB ULK1 VAV1 WNT10A ZNHIT2
Column: EMS117977-supplement-Supplementary_Data2.xlsx-6235_preselected_GeneSets-Unnamed_734
Caption: run the final BubbleMap analysis, we used a total of 24 selected gene sets (**Supplementary Data 2**)

Genes (67): ANXA9 APOA2 ARHGAP8 ASB15 ATP5MC2 BABAM2 C1QB CCL26 CCL4L2 CD4 CFAP263 CHCHD10 CNR2 COL4A1 CTBP2 CXCR2 DNAH1 DOCK4 EGR2 EIF2AK2 ELOVL1 EREG FKBP1A HMGCS1 HNRNPH1 HPD IL21 JAG1 JUP LGALSL LYZL6 MIER1 MPDZ MTG2 NCBP1 NFE2 NPFFR1 OR10A4 OR51E2 PDK4 PHB2 PLXNA2 PPT2 PRELID3A PRR5L RAPGEF6 RBFOX3 RNASE3 RRP1B RRS1 S100A12 SDHA SLC11A2 SOX10 STARD5 TMEM132A TMIGD3 TNMD TOPORS TSPAN6 TUFM TXLNG VPS72 WDR43 WNT10B XPO4 ZNF24
Column: EMS117977-supplement-Supplementary_Data2.xlsx-6235_preselected_GeneSets-Unnamed_735
Caption: run the final BubbleMap analysis, we used a total of 24 selected gene sets (**Supplementary Data 2**)

Genes (67): ACVR2B ADGRB2 ADIPOR2 AMZ2 AP3S1 APEX2 ARPC3 ASCL1 ATP6V1G1 BCAT1 BICC1 BST2 CBX8 CCL27 CCNA2 CHUK CITED4 CXCR5 CYB5R1 DIP2C DKKL1 DPEP3 EN2 ESR2 FAM50A FCER1G FER FLT3LG FZD5 GPAA1 GTPBP10 IFNA1 IFRD2 KCNK18 KIF13B LCA5 MOCS2 MYOF NKAIN1 NOL4 NOX1 NTHL1 PNO1 PRKCH PSMA8 PTPN2 RAB43 RING1 RNF220 RPL26 SLC36A2 SLC7A2 SNX32 SRC SRPX2 STAM TAF10 TLE3 TMLHE TRPC4AP UBE2I UQCRC2 UQCRFS1 UTRN WDR26 WNT11 ZIC1
Column: EMS117977-supplement-Supplementary_Data2.xlsx-6235_preselected_GeneSets-Unnamed_736
Caption: run the final BubbleMap analysis, we used a total of 24 selected gene sets (**Supplementary Data 2**)

Genes (68): ABCB9 AKR7L AOPEP AP2A1 AQP8 C6orf120 C8orf33 C8orf44-SGK3 CAPN10 CCDC71 CCL28 CNGB3 CTSS CYB561A3 CYP4A11 EGR3 ELOVL1 EMX2 ENPP2 EPHX2 FMN2 HIGD2A HSPA2 HSPD1 IFIT1B IGFBP1 IL17RC KATNIP LRRC8A LTA MFAP1 MUC3A NDUFB2 NR5A2 NRARP NRG1 NUP54 OASL PDE4B PITX2 POLD4 POLR1G POLR3C PRNP PSMD6 PVALB RGS18 RPL27 RPS6 RSAD2 RTP4 SAMSN1 SLC25A52 SMAD1 SMIM7 SNCA SORBS1 SYNGR2 TACR1 TLE4 TNFRSF13B TNFRSF14 TREX1 TXLNG URM1 WDR6 WNT16 ZNF395
Column: EMS117977-supplement-Supplementary_Data2.xlsx-6235_preselected_GeneSets-Unnamed_737
Caption: run the final BubbleMap analysis, we used a total of 24 selected gene sets (**Supplementary Data 2**)

Genes (67): ABCD1 AKAP10 AKT2 AMIGO1 ARL4A BAG2 CAAP1 CCL3 CDT1 CKMT2 CLCC1 CNTNAP2 DCP2 EDN1 ELAVL2 ERP29 EXPH5 FAM178B FAM20B FCGR3A GNG2 HCRT HID1 HLA-DOA IFNA7 IL1RAPL2 ITSN1 JPT1 KCNK12 KLF4 LAT LRP8 MCEE NFIA NPRL2 NRXN3 NT5E NUCLEOLIN PCSK9 PLCL2 PNOC PPP1R12B PRKAR2B PROM2 PSEN2 PSMD3 PSMD6 PSME1 PUDP RASL11A REEP4 RELA RIN1 SIGMAR1 SLC44A1 SMAD5 SSTR2 SYNPO TIMM23 TOM1 TTC13 ULBP2 WNT2 WRN XRN2 ZCCHC9 ZMYM4
Column: EMS117977-supplement-Supplementary_Data2.xlsx-6235_preselected_GeneSets-Unnamed_738
Caption: run the final BubbleMap analysis, we used a total of 24 selected gene sets (**Supplementary Data 2**)

Genes (68): ACTR2 ADAR ARHGAP11A ARNT ATP6V1B2 AVPR1B BEST3 C11orf52 CCL3L3 CIMIP6 CNPY3 CORO1C COX17 CPNE9 DBNL DCSTAMP DRAM1 EFEMP1 EFNB3 EGR1 FCER1A GCAT GCNT1 GLYAT H2BC21 HHIP HMGA1 IDH3G IL17RE IL1RAPL1 KCNA4 LRRC10 MARCHF3 METTL23 MGST1 MICU3 MITF MRPS34 MTCL1 NOTCH4 NPFF NPRL2 NUP54 ODAD3 PDE6G PFKM PMCH PRKAR1A PROS1 PXN QTRT1 SERP1 SGPP1 SHH SLC4A1 SMC6 ST7L STEAP3 TAC4 TLR4 TMEM140 TOX3 TRMT10C UROD WIF1 WNT2B ZAR1 ZNF22
Column: EMS117977-supplement-Supplementary_Data2.xlsx-6235_preselected_GeneSets-Unnamed_739
Caption: run the final BubbleMap analysis, we used a total of 24 selected gene sets (**Supplementary Data 2**)

Genes (64): ADRB3 ALDH3B1 ANGPTL3 ANK3 CASP8AP2 CCL4 CES1 CNR2 COQ7 COX7B DDX5 DIAPH2 DRAM1 E2F8 EFNB2 ELMO1 ERCC6 FAM174A FMNL1 GABRA1 GSK3B HARS1 HMOX2 HOXB4 ITSN1 KCNK10 KIR2DS2 KPNA6 LAIR1 LCOR LIF NFKBIB NOTUM NR1D1 NRXN1 OR4Q3 OTOF P2RY12 PLAG1 PLEKHA1 POLG PRPH PSMC6 RAMP2 RBM12 RRAGC S100A12 SHH SLC46A1 TGFB2 TMED10 TMOD3 TPPP TRIM7 TRPC4 TULP3 TVP23B UQCRB USP20 WDR54 WFS1 WNT3 ZIC4 ZNF23
Column: EMS117977-supplement-Supplementary_Data2.xlsx-6235_preselected_GeneSets-Unnamed_740
Caption: run the final BubbleMap analysis, we used a total of 24 selected gene sets (**Supplementary Data 2**)

Genes (67): ABCA1 ACOT13 ADCY7 ALKBH5 ATP6V1A BMAL2 BPIFA2 CACNB3 CCL4L1 CFAP107 CHCHD6 CIZ1 CYC1 DDX21 DIO2 DKC1 FKBP2 FMO1 GLB1 GRIN3A GSTA4 HDAC11 HTR4 IFNG INHA ITGB2 KCNJ8 LAT LGALS1 LOX LURAP1L MAPKAP1 MCAT MEGF10 MRPL9 MYO1G MYO5B MYO7A NAXE OIP5 OR2H1 PLEKHG2 PMPCB PRR18 PRUNE1 PSMB6 RAD23A RASGRP1 RRAGD RTN3 SLC35F6 SMAD2 SMAP1 SMIM19 SMU1 SOX10 STXBP1 TEX264 TMCC2 TMEM140 TMEM167A TOMM40 TRPC1 VEGFC WNT3A ZMYND8 ZNF750
Column: EMS117977-supplement-Supplementary_Data2.xlsx-6235_preselected_GeneSets-Unnamed_741
Caption: run the final BubbleMap analysis, we used a total of 24 selected gene sets (**Supplementary Data 2**)

Genes (67): ACSM1 APCDD1 BMP5 BNIP1 CCL4L2 CCM2L CCNA2 CCPG1 CCR5 CCS CD247 CEP350 CLCN6 CMTM2 CTRL DEAF1 DLG2 DROSHA EIF4G2 EMILIN2 EPM2A FAM13B FCER1G FOXA3 GPIHBP1 GTF3C1 H2AC21 HIVEP2 HSPD1 IFNG IL12RB1 IRF6 ITPKA MARK4 MECR MIEF2 MILR1 MRPL22 MTHFD2 NOL4 NR2C2AP NUP62 OR5AS1 PATZ1 PIM1 PLA2G1B PPP2R2B PRRG1 RASSF5 RPS27A RPS6KA3 RRM2 S100A8 SLC7A1 SNX5 TAFA1 TBC1D10C TMPRSS6 TREML2 TREX2 TXK UAP1 VIP WNT4 ZAP70 ZNF250 ZNRF2
Column: EMS117977-supplement-Supplementary_Data2.xlsx-6235_preselected_GeneSets-Unnamed_742
Caption: run the final BubbleMap analysis, we used a total of 24 selected gene sets (**Supplementary Data 2**)

Genes (64): ACP2 ALPL AMPD2 ANKRD35 AQP6 BDNF CA9 CALB1 CCDC93 CCL5 CD226 CFH DDIT3 DENND2B DHX35 DOCK1 DSG4 EEF1A2 EGR2 ELAC2 ELOVL4 FGD5 FRZB G0S2 GABRR2 GPR137B GPR85 HCFC1R1 IFNA6 IPO7 KDM5D KIR3DS1 MAB21L4 MEGF8 METTL8 MGA MRPL41 MT1X NPR1 NXT1 OSMR PLA2G5 PPP3CA PRR9 PRSS41 PSD PTPN11 RAB20 RBM5 RECQL4 SCN9A SUMO2 TADA3 TESK2 TLR7 TMOD3 TNS4 TOMM7 TRPC4 TXK VSTM2B WNT5A XCL1 ZNF830
Column: EMS117977-supplement-Supplementary_Data2.xlsx-6235_preselected_GeneSets-Unnamed_743
Caption: run the final BubbleMap analysis, we used a total of 24 selected gene sets (**Supplementary Data 2**)

Genes (64): ABCF2 ACY1 ADCY9 AK3 ANXA1 BMI1 CBLN4 CCL7 COX8A CYP39A1 DPT DST FAXDC2 GFPT2 GFRA1 GK GLUD1 GSTP1 HARS2 HLA-A HLA-DPB1 ICOSLG IL4R ING4 KCNH2 KLHL18 KRT13 MALT1 MED15 MT3 MYOZ3 NAPG NLRC5 NPC1 OPN1SW PBXIP1 PLOD2 PPARA PRPF38B PSIP1 PSTPIP2 PTCHD1 RAB15 RAB32 RABEP1 REG3A REP15 RIPK2 RPL37 S100A8 SF3A1 SLC16A11 SNRPB2 SNRPD3 SRSF9 STAM TAS2R20 TBC1D24 TBCD TMED4 TMEM126B WDR48 WNT5B XCL2
Column: EMS117977-supplement-Supplementary_Data2.xlsx-6235_preselected_GeneSets-Unnamed_744
Caption: run the final BubbleMap analysis, we used a total of 24 selected gene sets (**Supplementary Data 2**)

Genes (65): ABI1 ABL2 BMP1 CACNB3 CAMSAP1 CATSPERB CCL8 CFHR5 CLN5 DAO EGR2 EHD4 FGG FIGNL2 FKBP4 FOS FRMD3 GABRA4 GIMAP1 GMIP GPR150 GPR173 ITPKA KICS2 KLK7 LGMN MAPT MARCHF8 MARK2 MCAM MITF MMP16 MRPS16 MYH10 NCR1 NUDT21 OR2B3 P3H3 PAX2 PDLIM4 PLAGL2 PRDX4 PSAPL1 PSG9 PTCHD1 PXYLP1 PYCR3 RHO SARDH SLC5A6 SOX3 SRSF1 STT3A TAB3 THOC2 TNFRSF11A TNFSF14 UBASH3B UBXN1 UQCC2 USP18 VASN WNT6 ZBTB47 ZFYVE26
Column: EMS117977-supplement-Supplementary_Data2.xlsx-6235_preselected_GeneSets-Unnamed_745
Caption: run the final BubbleMap analysis, we used a total of 24 selected gene sets (**Supplementary Data 2**)

Genes (65): ADAM33 ARRDC3 ASPH ATF4 BORCS7 CDH7 CDO1 CFAP418 CFC1 CHRM1 CITED2 CNR2 CNTNAP5 DBP DHFR EPHX1 H2AC20 H2AX HLA-DQA1 HMGA2 IFNA5 IL17A JAK2 KCNA5 KDM1B KIF13A MCM6 MMP12 NDUFB3 NDUFB5 NFKBIE NOS2 NPC2 NUP153 NUP205 OR12D3 PCNA PDGFRB PEMT PEX13 PKLR PLA2G15 PLEKHA4 PRRC2C PTGER3 RAB11FIP2 RALYL RIN3 RNASEL SNX4 SRGAP2 STEAP1 SYNCRIP TBR1 TERT TMEM33 TRIM55 TRPC5 TTC19 UBA1 UNC93B1 WASF2 WNT7A ZNF410 ZSWIM8
Column: EMS117977-supplement-Supplementary_Data2.xlsx-6235_preselected_GeneSets-Unnamed_746
Caption: run the final BubbleMap analysis, we used a total of 24 selected gene sets (**Supplementary Data 2**)

Genes (63): AGER ATP6V1C1 AVPR2 CALCR CAMSAP2 CCR6 CFC1B CHGA CHRNA7 CLPB CPT1A F3 FBXL2 FIGNL1 FOLR2 GNAZ GPRC5B HELLS IBTK IPO4 KCNC3 KDM6A KLRC4-KLRK1 KRTAP10-3 MMACHC NAPRT NEURL3 NOTCH1 PAQR9 PIANP POLR3C PTGIR RAB11A REG3A RET RHOJ RPS23 SAE1 SAG SEC23B SERTAD4 SKP2 SLC16A13 SMAD6 SOX12 SP100 STK39 TBXA2R TFAM THBD TINAGL1 TMBIM6 TMEM165 TNFSF18 TNPO3 TRMU TSPAN14 UQCRB WBP4 WNT5A WNT7B XPNPEP1 ZPR1
Column: EMS117977-supplement-Supplementary_Data2.xlsx-6235_preselected_GeneSets-Unnamed_747
Caption: run the final BubbleMap analysis, we used a total of 24 selected gene sets (**Supplementary Data 2**)

Genes (66): ABCF3 ACTB ADGRA2 AIMP1 ANGPT1 ANKFN1 APOLD1 C1QC C4BPB CALM2 CAPN5 CCKBR CD1D CERS3 CHRD CILP CLEC4D CREB5 DPM1 GPR183 H2AC1 HLA-DRB4 HSF1 IGF2R IL36RN KAT2A KIF20B KIFC1 KLKB1 LAMA5 LCA5 MGAT2 MLKL MSMB MTOR NDUFB8 NECTIN2 NF2 NFKB1 NNAT NUDT19 PDHB PERP PIN1 PITX2 PRG3 PROCR PTGS2 RAB3D RPS3 RPS5 SALL3 SERF1B SIK2 SLC2A5 SMAD5 SNRPF SPTB SRR TACR1 TMEM161A TMX1 TRPA1 TUBG1 WNT8A ZFYVE9
Column: EMS117977-supplement-Supplementary_Data2.xlsx-6235_preselected_GeneSets-Unnamed_748
Caption: run the final BubbleMap analysis, we used a total of 24 selected gene sets (**Supplementary Data 2**)

Genes (65): ACSL1 ACTC1 ADGRA2 AKAP1 AMER1 ANGPTL3 ASPH ATP6V1C1 ATP6V1F BAX CD27 CDC25A CDCA3 CHRDL1 CHRM4 CHRNB3 CLDN4 COPS8 CX3CL1 DAB2IP DNAAF11 DNM1 DPY19L4 DRD4 DSG2 ELP2 ERF ESPNL ETNK2 F3 FBXL16 GHSR GMDS GNB1L HAUS4 HHIP HPS1 HSD3B7 IRF6 KPNA2 LARP1 LTBP2 MAX MLH1 NDUFAB1 PAK6 PAM16 PCF11 PSME1 PYY RIC8A SASH3 SF3B5 SMAD2 SMO SPOCK2 SRD5A3 TLR10 TMCO1 TMEM8B TRAM1L1 TRPC1 TUSC3 WNT8B ZC3H12A
Column: EMS117977-supplement-Supplementary_Data2.xlsx-6235_preselected_GeneSets-Unnamed_749
Caption: run the final BubbleMap analysis, we used a total of 24 selected gene sets (**Supplementary Data 2**)

Genes (66): ADGRF4 ANGPTL4 ATP7A BAIAP2L2 BMPR1A BPIFB6 BZW2 C4A CALM2 CHRDL2 CNIH1 CNN2 CREM DPP6 EPB41L3 ERH EXOSC3 FCER2 GNG7 GPX1 H4C11 HAO1 HPS6 HS6ST1 HSD17B8 IMP3 LAG3 LDHB MAL MINK1 MLH3 MRPS5 NCALD NCOA6 NCR1 NNT NPEPPS OLFML1 OR8H1 PIAS1 PLA2G10 PLCG1 PMF1 RASL12 RFK RIPOR3 RPAIN SAMHD1 SERGEF SNRPD3 SOS1 SRC TCERG1 TIMM23 TIRAP TLR2 TMLHE TNNC1 TSC22D1 TXN2 UNC13A VCAN VCPKMT WDR72 WNT9A ZBTB3
Column: EMS117977-supplement-Supplementary_Data2.xlsx-6235_preselected_GeneSets-Unnamed_750
Caption: run the final BubbleMap analysis, we used a total of 24 selected gene sets (**Supplementary Data 2**)

Genes (66): ACSBG1 AFDN ALDH1L1 ANXA5 AOC2 BAMBI C7orf25 CHRNB1 CLASP2 CLCF1 COL4A6 CTCF CTNND2 DEFB129 DLX4 EIF2S1 ERCC3 FAM216A FMNL1 GRK1 GSTA2 HCFC1R1 HSD11B1L IFNA2 IKBKE INTS7 ITGB3 LAMC2 MASTL MCM5 MED26 MGLL MT3 MTFP1 NOX1 NPC1 OR2D3 PARL PCK1 PCTP PHF5A PIEZO2 PIGN PLA2G5 PSMD10 PSMD7 PTK2 RBX1 RMDN1 SLITRK5 SMAD1 SNX12 SOD2 SOS2 SOWAHA SPTA1 THUMPD2 TRPM4 TSPYL4 UBL4A UGT3A1 USP19 VPS4A WNT9B ZBTB9 ZFYVE1
Column: EMS117977-supplement-Supplementary_Data2.xlsx-6235_preselected_GeneSets-Unnamed_751
Caption: run the final BubbleMap analysis, we used a total of 24 selected gene sets (**Supplementary Data 2**)

Genes (64): ACE ACKR3 ADAMTS17 AGPAT3 ANGPTL7 BCO2 BFAR C8G CCN1 CD27 CD28 CD68 CDS2 CNTF COPS7B CPT1C CRY1 CTNND1 CXADR EEFSEC EFNA5 EIF4G2 ELF4 ELMO1 FADS2 FMNL3 GNAT1 GRM1 H2AC8 H2AX HAL HSPA2 IFNA5 IFNGR2 KCNJ10 KDM4D MAPRE3 NLRP6 NOL12 NPC1 NSF OSMR PDYN PLCB1 PSMB9 PTPN12 RALYL RDH11 RPL5 S100A9 S1PR2 SHANK3 SLC9A9 SOAT1 SPAG5 SST STARD7 TBL3 TEC TOMM20 TTC16 UBC WDR4 XCL1
Column: EMS117977-supplement-Supplementary_Data2.xlsx-6235_preselected_GeneSets-Unnamed_752
Caption: run the final BubbleMap analysis, we used a total of 24 selected gene sets (**Supplementary Data 2**)

Genes (66): ABCB6 ADAMTS19 AP4B1 ARHGEF2 AXL BMP6 CASZ1 CBX2 CCDC88C CDC5L CHRNA4 CHST1 CNPY3 CRHBP CSTB DECR1 DLD DPP4 DTYMK EIF1 F12 FGF2 FHL2 FXYD5 GABBR1 GGTA1 GSE1 HOXD3 HRG IGDCC3 INO80C MYO1C NEFH NFIX NKX2-2 OR1J4 OR2T11 OSM PDCD10 PPP1R9B PSD PTPN22 PYM1 RABGGTB RABL6 RBM45 RELT RGS6 RP2 RPS6KA3 SAMHD1 SEMA4C SLC37A1 SSTR1 TBR1 TG TLR7 TMA16 TRIM21 TUBB2A UCP2 VGF XCL2 ZER1 ZNF224 ZNF816
Column: EMS117977-supplement-Supplementary_Data2.xlsx-6235_preselected_GeneSets-Unnamed_753
Caption: run the final BubbleMap analysis, we used a total of 24 selected gene sets (**Supplementary Data 2**)

Genes (65): ABI3 ADCY6 ADORA2A AIF1 AQP9 ARHGEF1 ARID1A ASB2 ATXN7L2 BAG4 CACNA2D1 CARD19 CCL23 CCL8 CD300A CLASP2 CRLF1 DBNDD2 DUSP10 FAM234A FN1 FZD8 GLMN H3C8 HDGFL3 HMOX1 ISG20L2 KIF7 KLF11 MINK1 MRPL18 MTARC2 MTNR1A MYC NOL4 NONO NXPH4 PDCD6IP PDHB PISD PODXL PRICKLE2 PSMB6 PTPN3 RBFA RGS14 RHOV RNMT SCIMP SEH1L SLC25A40 SLC25A5 SOX2 SRSF2 SRSF8 SSTR2 TMEM178A TNXB TOR2A TUBB2B VPS25 WNT5A ZC3H15 ZFP91 ZNF202
Column: EMS117977-supplement-Supplementary_Data2.xlsx-6235_preselected_GeneSets-Unnamed_754
Caption: run the final BubbleMap analysis, we used a total of 24 selected gene sets (**Supplementary Data 2**)

Genes (65): ABCG1 ARMC8 ATAD3A BAK1 BICRA BMP5 BRI3 C5 CARD10 CD34 CDK11A CDK18 CDT1 CEACAM5 CELF4 CNOT9 COA3 CRIM1 CRLF3 CRTAM CYP4A11 DHCR7 DNM2 EGR3 FBP2 GCNT2 GMPR2 GTF2B HPSE2 HRAS JUNB KPNB1 LRP12 MEF2C MMGT1 MOAP1 NGFR NOS2 NUDT1 OR5A2 PAWR PCF11 PCSK7 PIK3C3 PPM1A PRKCQ PTK2B RGN RNF44 RTCB SAT2 SLIRP SNRNP35 SPPL3 SSTR3 TEAD4 TGFB3 TMEM39A TRAF2 TUBGCP5 WDR45 WLS ZMAT3 ZNF205 ZNF365
Column: EMS117977-supplement-Supplementary_Data2.xlsx-6235_preselected_GeneSets-Unnamed_755
Caption: run the final BubbleMap analysis, we used a total of 24 selected gene sets (**Supplementary Data 2**)

Genes (64): ABRAXAS1 ACO1 AMELX ANK2 ANKRD28 BAG1 BTF3 CDK9 CHERP CRK CRNN CXADR CXCL3 CYTIP DEFB108B DGCR6L DNAJC13 EDC3 EGR1 EGR2 ENO2 ESF1 FOXRED1 HOMER1 IL40 ITSN2 JAM3 KYAT3 LYZ MADD MCL1 MRO NAA15 NFIX NGF NR1H2 OAS2 PDCL PPP2CA PXDC1 RBM15B RGS14 RTRAF SIX4 SLC12A2 SLC16A14 SLC17A1 SLC1A1 SSTR4 STK40 STMN2 TAC1 TAS2R19 TDRD5 TIRAP TKFC TNS2 TRPA1 TTLL6 TXLNB UBC XPOT ZNF22 ZNF710
Column: EMS117977-supplement-Supplementary_Data2.xlsx-6235_preselected_GeneSets-Unnamed_756
Caption: run the final BubbleMap analysis, we used a total of 24 selected gene sets (**Supplementary Data 2**)

Genes (65): ABCC4 ABCG8 ALKBH7 AMELY ATP11C ATP5MC1 C2 CALCA CCNL2 CFAP410 CHMP7 COXFA4 CS CSF1 CST9 CTPS1 DROSHA EDN3 EFTUD2 ELL ESRRA FANCL FEM1A GYPC HLA-E HLF IFNA6 ITPRIPL1 KHDRBS2 KIF5B KLK7 LPAR1 MC4R MRPL49 NME4 OPA1 OR4M2 OR7G2 P2RX3 PDGFRA PIAS3 PLA2G4C PLSCR1 PSMA1 PTBP3 PYGL RAB2A RAD23B RHPN2 RICTOR SLC25A34 SMC4 SOCS1 SPART SPSB4 SSTR5 TAP2 TENT5C TLR7 TSLIG1 TXNDC5 VAX1 XPO5 ZDHHC8 ZNF207
Column: EMS117977-supplement-Supplementary_Data2.xlsx-6235_preselected_GeneSets-Unnamed_757
Caption: run the final BubbleMap analysis, we used a total of 24 selected gene sets (**Supplementary Data 2**)

Genes (64): ABAT ABCB10 AK9 ATP1A2 ATP1A4 BRS3 C17orf75 CAMKK1 CD4 CDCP2 CIAO2B CIAO3 CLEC4G CSF2 DEPDC7 DIMT1 DIS3L DNAJC11 EIF1 ERBB4 ERG FCGR3B FEV FGF22 FGF23 FGF5 FGG FPR1 GPI HIGD1A ITGAE KIF3C LMAN2 LSM5 MED8 MEP1A MID2 MRPS28 MRPS35 MTHFD1L MYL12B NOS1AP NRXN2 OR6Y1 PDLIM5 PRKAR2B RAB11FIP1 RAB8B RFWD3 RRM2 SEMG2 SKA2 SLAMF6 SLC4A9 SNN STC1 TAT TIPE2 TNIP3 TYROBP UNC50 ZBTB45 ZNF287 ZNF692
Column: EMS117977-supplement-Supplementary_Data2.xlsx-6235_preselected_GeneSets-Unnamed_758
Caption: run the final BubbleMap analysis, we used a total of 24 selected gene sets (**Supplementary Data 2**)

Genes (61): ABCC1 ADPRHL1 AGPS AHCTF1 AP1S2 ATAT1 ATG9B ATP6V1A AZU1 CAV1 CCL4L2 CCR2 CCR8 CD4 CEMIP CFH CHRNA9 CNOT3 CNTNAP4 CSF3 DGUOK EEF2K ENO3 FAM50A FAU FHL2 GNG12 GNPAT GPC4 GPR161 HLA-DRB5 IFNLR1 KIAA0586 LOXL1 MOSPD1 NTSR1 NUCB2 PGLYRP3 POLR2H PSEN1 RAB11FIP4 RABAC1 RABGEF1 SERPINB9 SFRP1 SLC25A3 SLC34A3 SLCO3A1 SNCB SRP72 TDG TMEM39A TNFRSF10A TNXB TRAK2 UNC5CL VANGL2 VSTM2L WHRN XCL2 ZFP36L2
Column: EMS117977-supplement-Supplementary_Data2.xlsx-6235_preselected_GeneSets-Unnamed_759
Caption: run the final BubbleMap analysis, we used a total of 24 selected gene sets (**Supplementary Data 2**)

Genes (63): ADD3 ADGRG2 ANGPTL7 ANKRD17 APC B3GALT2 CACNA2D4 CACYBP CAV1 CLIC5 CRTAM CSH1 DES EFNA2 F2RL1 FAM131B FAT1 FKBP1B FLNC FLOT2 GDF1 GLUD2 HK2 IFIT2 IL12RB1 IRAK1 ITGA11 LONP1 LSS MAEA MAP1LC3B MAP4K5 MED17 MITF MRPL4 MT1G NDUFA10 NLGN2 NRXN3 NXNL1 ORMDL3 PGLYRP2 PNP PRKCZ PROC PRPF4 RAB31 SAP30BP SKIC3 SLC26A9 SUPT4H1 TAC1 TAOK3 TBP TIMM10B TMEM64 TNFRSF19 TSG101 UBR5 UPB1 XCL1 ZACN ZBTB4
Column: EMS117977-supplement-Supplementary_Data2.xlsx-6235_preselected_GeneSets-Unnamed_760
Caption: run the final BubbleMap analysis, we used a total of 24 selected gene sets (**Supplementary Data 2**)

Genes (58): ADAM12 ADAT3 AIF1L ANXA6 APEH BCL7B CCL4L2 CD2AP CHEK1 CHRNA3 CORO1A CSH2 CTAGE4 CXCR6 DLL4 DPP4 ENPP6 ENTHD1 ERO1A EZR FBXW11 FLNB GGNBP2 IKBIP IL2RA IL6 IPO5 IRAK3 KCNJ12 KPNA4 MAP2K7 METTL25B MGARP MIER1 NANOS3 NTRK1 OXTR P2RY13 PEAR1 PUDP RAB32 RDH12 RFTN1 RGCC RUBCNL SLC27A1 SLC43A3 SMOX SOX12 STRADB TACR2 TIGAR TRIB1 TSPOAP1 UPK3B UVRAG WAS ZSWIM3
Column: EMS117977-supplement-Supplementary_Data2.xlsx-6235_preselected_GeneSets-Unnamed_761
Caption: run the final BubbleMap analysis, we used a total of 24 selected gene sets (**Supplementary Data 2**)

Genes (60): ADA AP1AR ARHGDIA ARID5B CAPZA2 CCL2 CD40LG CENPA CHRM3 CKS1B CSHL1 DEPDC7 DOT1L GADD45A GLI3 HLA-DPA1 HLA-DRB4 HMGB1 ID4 IFNA1 IGF1R JAG1 LDB2 LEFTY2 LIMD2 LMO1 MAPK8IP1 MMD MRPL38 MTHFR NDUFA8 NFKB2 NR1H4 NR2F2 OTUD7B PARK7 PCGF1 PPT2 PRODH2 PRSS21 RAB38 RHBG SFRP4 SHTN1 SIM1 SLAMF7 SLC2A13 SLC31A1 SMAD5 SNX27 SOCS5 TAC3 TAGLN2 TMEM74B UBE2E2 USP20 VGF VSNL1 WTAP YWHAQ
Column: EMS117977-supplement-Supplementary_Data2.xlsx-6235_preselected_GeneSets-Unnamed_762
Caption: run the final BubbleMap analysis, we used a total of 24 selected gene sets (**Supplementary Data 2**)

Genes (61): ACAP2 AHNAK ANKRD44 AP3M1 ARHGAP19 ARL5B BAHD1 CD14 CD24 CHST12 CIAO1 COL5A3 CTF1 EBNA1BP2 ERGIC3 FECH FIP1L1 GAD1 GALNT18 GLRX2 GSTO1 H2BC1 HOXB13 HSPA8 HSPH1 KCNJ16 KCNT2 LBP LEAP2 LOXL3 LTF MYCBPAP NCK1 NFAT5 NPC1L1 NRGN NUCB1 OR5AL1 PANX1 PCGF1 PGAM5 PPA1 PPP2R5A RAB17 RAB3IL1 RNPC3 SLTM SRSF3 TACR1 TGFB3 TIGAR TMEM184B TMEM94 TNFAIP1 TRIM33 USP17L2 USP30 VEGFC WBP4 WNT2B ZNF681
Column: EMS117977-supplement-Supplementary_Data2.xlsx-6235_preselected_GeneSets-Unnamed_763
Caption: run the final BubbleMap analysis, we used a total of 24 selected gene sets (**Supplementary Data 2**)

Genes (61): AAK1 ABCB8 ACTA2 ACTB ACTR3 ADAM11 C19orf38 C5 CASP10 CHRNB1 CITED2 CLDN9 CPZ CX3CL1 CYP2A6 DAB2IP DAG1 EIF3D EIF4G1 ERBB2 FETUB FOXO1 GAPDHS HAPLN1 HSPA4 HTR1F ITCH KLK10 MAN1A2 MBNL1 MEN1 MYH6 NDUFA11 NLN PANK2 PARK7 PDAP1 PFKM PJA1 POLR1G POLR2L PRDX4 PRPSAP2 RAB24 RAB8A RALB RHOD SARM1 SP140 TACR3 TCAF1 TEKTIP1 TIPE2 TLR10 TPI1 TRHDE TUBB VAPA VEGFD ZMYM2 ZNF703
Column: EMS117977-supplement-Supplementary_Data2.xlsx-6235_preselected_GeneSets-Unnamed_764
Caption: run the final BubbleMap analysis, we used a total of 24 selected gene sets (**Supplementary Data 2**)

Genes (61): ACSM1 ACTC1 ACVR1 ADAM10 ADCY3 ADGRB2 ARFGEF2 ATP6V1H BCAR1 C4BPB CD46 CHMP2A CXCL1 CYP2R1 DDX39A DNAAF8 ENPP4 ENTR1 FCRLA GALNT1 GIPC3 GLS GMIP GPM6B GRIN1 H2BC3 HDC HNMT JARID2 KCNN3 KIF14 MMP14 MMP25 MSX2 NAT10 NR2F6 OR2A4 PFDN1 PML POLG2 POLR3B PXK RAP2A RAPGEF1 RAPGEF4 RBM28 RRAS SEC24C SLC30A4 SMO STING1 STK33 SYNJ1 TACR3 TBXA2R TNPO2 TRMT1 TSPYL5 UGT1A9 USP3 WFS1
Column: EMS117977-supplement-Supplementary_Data2.xlsx-6235_preselected_GeneSets-Unnamed_765
Caption: run the final BubbleMap analysis, we used a total of 24 selected gene sets (**Supplementary Data 2**)

Genes (61): AHSA1 AIFM1 AP3B2 ASF1B ATCAY ATF2 B3GALT2 BIRC7 CALN1 CARD19 CDC40 CHD4 CREB1 CTSB CXCL10 DEGS1 EDNRA ENTREP1 EXT1 FAM133B FLRT1 FMN1 GLUL GPATCH4 HIRIP3 IKZF4 KCNH8 KCNN2 LAMTOR1 LRP1 MAST2 MICALL1 NCBP2 NDUFS2 NRL NUTF2 PAM POU2F2 PRKCQ PSAT1 PSD RAPGEF5 RIPPLY3 RSAD2 SELP SIDT1 SIGMAR1 SLC16A7 SLC1A2 SLC25A5 SNX32 SPHK2 SRSF6 SSTR4 TAGLN2 TGFBR2 TIAM1 TNFSF18 TPCN1 VCP WNT10A
Column: EMS117977-supplement-Supplementary_Data2.xlsx-6235_preselected_GeneSets-Unnamed_766
Caption: run the final BubbleMap analysis, we used a total of 24 selected gene sets (**Supplementary Data 2**)

Genes (60): AARS2 ABTB1 ACKR3 ACSM1 ADGRB3 AHCYL2 BTG4 C3 CCR1 CDC37 CDKN2D CMTM7 CXCL11 DDIAS DDOST DEFB107A FOSL1 GET1 GFOD2 GNB2 GPR19 GTF3C2 H2BC5 IARS1 IFNA2 IL33 IQGAP3 KCNQ2 KLRK1 LAMTOR1 LRRK2 LYAR MGST3 MVK NECAB1 NMRK2 NPC1 NR2F2 OAS2 PBRM1 PLAC1 PLAGL2 PMPCA PNMA8A PRELID2 RARG REV1 RFTN1 RPL31 RPS15A SAT1 SLC26A1 SLC35B1 SNAPC1 SPART SPIN1 SYCP3 TACC1 TDRD7 XCL2
Column: EMS117977-supplement-Supplementary_Data2.xlsx-6235_preselected_GeneSets-Unnamed_767
Caption: run the final BubbleMap analysis, we used a total of 24 selected gene sets (**Supplementary Data 2**)

Genes (60): AKAP1 ALOX5AP AP2B1 ARL2BP ARPC1A ATP6V0C BEAN1 C1QA C3AR1 C8G CCDC149 CCND2 CLC CRH CXCL12 DNAAF19 DOCK11 FCER1G FITM1 GPR179 GUCA1A HAS3 HLA-DQB1 HS3ST3A1 IKZF2 IPPK ITGBL1 MAT2A MEFV MICB MLC1 MYH8 NPAS2 NRK NT5E OXNAD1 PER2 PHKG2 PIAS2 PRSS53 PTDSS1 RASA4 RFC4 RUFY1 SF1 SGCG SIPA1 SLC1A1 SOX4 SPRED1 SPRR1B SSBP1 TAC1 TNF TTLL8 TYR UQCR10 WDR90 XBP1 ZNF43
Column: EMS117977-supplement-Supplementary_Data2.xlsx-6235_preselected_GeneSets-Unnamed_768
Caption: run the final BubbleMap analysis, we used a total of 24 selected gene sets (**Supplementary Data 2**)

Genes (60): ANKK1 ATP1B2 ATP5MG ATP6V0A2 ATP6V1D ATP7A AZU1 CD68 CKS2 CTSS CXCL12 CXCL13 DBR1 DLAT DZIP3 EIF2B4 F11R FGF14 FLNC FLT3 H2BC21 HDHD5 HERC4 IL1RAPL2 KIT KRT36 MAP3K7CL MAT1A MFAP1 NCAM2 NDUFS2 NMNAT2 NR2F1 OR2AG1 PA2G4 PIAS1 PLBD2 PLEKHG2 POLA1 PPM1B PRKDC PTCHD1 PTN PTPN22 RASAL2 RB1 RHOH RPS6KA2 SLC5A5 SLIT2 SLK SMAP2 STARD10 TCERG1 THY1 TRH TUBB4A ZC3H12C ZCCHC2 ZDHHC11
Column: EMS117977-supplement-Supplementary_Data2.xlsx-6235_preselected_GeneSets-Unnamed_769
Caption: run the final BubbleMap analysis, we used a total of 24 selected gene sets (**Supplementary Data 2**)

Genes (60): AAK1 ADAP2 CALM2 CBR3 CCDC9B CCN1 CDC42SE1 CGA CIBAR1 CIDEA CNTFR CPN1 CREB1 CTLA4 CXCL14 DOCK2 DUT EEFSEC FFAR4 FOXP1 GABRD HNRNPDL IGFBP4 IL1RAPL1 ING2 IREB2 LSM4 MAP1A MBD3L2 MRPL4 MSH6 MYC NAB2 NR4A1 NRG1 ORMDL3 PDE5A PDIA6 PSMB5 RABGEF1 RASD1 RIOK1 RNASET2 RNF11 RNF168 SEMA4C SIGIRR SKAP1 SLC12A5 STAT2 TIMM22 TMEM74 TMOD1 TPP2 TRHR TTLL7 TXNRD1 TYRP1 VWF ZCCHC18
Column: EMS117977-supplement-Supplementary_Data2.xlsx-6235_preselected_GeneSets-Unnamed_770
Caption: run the final BubbleMap analysis, we used a total of 24 selected gene sets (**Supplementary Data 2**)

Genes (58): ACOT7 ACTR3 ADGRE2 ANXA5 AOPEP BAX BCAR1 BCS1L C1QL1 CCN2 CCSER2 CFD CHCHD1 CRYAB CXCL2 DNAJA1 ECE1 ERCC8 FLOT2 FRY GAD1 HLA-E HNRNPDL HOXA10 HRG KCNB1 LCT LIMK2 MRPL11 MTA2 MTHFR NELL1 NOS1 OR51B4 PARP1 PDZRN4 PGLYRP2 POLR1G POLR2E PRPF31 PSMC2 RAB17 RASD2 RETN RHOB RORC SAMHD1 SLC6A13 SRFBP1 STAT6 TF TRIO TYRP1 UBA1 UBAP2L USP18 YPEL4 ZCWPW1
Column: EMS117977-supplement-Supplementary_Data2.xlsx-6235_preselected_GeneSets-Unnamed_771
Caption: run the final BubbleMap analysis, we used a total of 24 selected gene sets (**Supplementary Data 2**)

Genes (57): ADGRF5 AQP11 ASPSCR1 ATG14 ATP5PB CALCOCO2 CD1E CD40 CXCL3 DISC1 ESYT3 GFM1 GNS GPR18 GPR35 GRHL3 GRIN3A HIC1 HNRNPLL IARS1 IFT22 INPPL1 KCNH7 LOXHD1 MS4A2 MTA1 MUC13 MUC5B NUDT6 OR14C36 PLTP PPP1R10 PSEN1 RAB6A RASGEF1B SDR16C5 SLC25A28 SLC29A1 SLC44A1 SNAPC2 SNX20 SOD1 SOS1 SPPL2C SRM STRN3 SYNGR1 TRPC3 TSPAN3 TTC39B TYRP1 VDR XBP1 ZC2HC1C ZCCHC17 ZDHHC14 ZMIZ2
Column: EMS117977-supplement-Supplementary_Data2.xlsx-6235_preselected_GeneSets-Unnamed_772
Caption: run the final BubbleMap analysis, we used a total of 24 selected gene sets (**Supplementary Data 2**)

Genes (58): ABCA4 ABCB6 ACOX2 ACTR3C ACTR5 ADGRE1 B3GNT7 BCL2L12 BCS1L BMP4 C6 CD86 CDS1 CFAP97 CMTM3 CXCL5 CXorf58 DCUN1D5 EFCAB11 F2RL1 GCLC GCNT1 GNB4 GSDMC HDLBP HPD HSPD1 KRT25 LTA MICU1 MYADM MYO18A NDUFA11 NDUFB3 NELFE NRG3 NUDT5 OR1M1 PAQR5 PIP4K2A PRELP PSMB2 PSMC2 RASGRP1 RBM4B RYR2 SFXN1 SGCG SNAP25 SUMO1 THAP8 TIMM17A TMEM201 TRPC6 UBC WDR46 ZC3H12A ZFHX4
Column: EMS117977-supplement-Supplementary_Data2.xlsx-6235_preselected_GeneSets-Unnamed_773
Caption: run the final BubbleMap analysis, we used a total of 24 selected gene sets (**Supplementary Data 2**)

Paper: PMC7610367 (part 33 of 42)
